Paper: PMC12622728
Gene lists read by software from the paper's tables and supplementary files (Rummagene). Names were converted to human gene symbols, whatever the organism studied; row order is not kept.

Column: medi-104-e45811.nxml-Table_4-mRNA
Genes (7): CDK1 DNM1L AIM2 CASP8 SAMHD1 NLRP3 MAPK1

Column: medi-104-e45811.nxml-Table_4-TF
Genes (18): GABPA EGR1 CTCF YY1 MAX NRF1 MYC ELF1 CEBPA TBP SPI1 RUNX1 GATA2 USF1 USF2 CEBPB HNF4A FOXA1

Column: medi-104-e45811-s001.xlsx-Worksheet-Genes
Genes (20): XIAP RBCK1 TUG1 TNF MAPK3 STING1 RIPK3 CASP6 CASP8 NFS1 SAMHD1 AIM2 MAP3K7 MAPK1 DNM1L RIPK1 NLRP3 CDK1 RNF31 PYCARD
